Source: Rummagene, which extracts columns of genes from supplementary tables. Genes are given as human symbols even where the study used another organism, and not in the table's order.

Genes (12): CRPPA, PAN3, ANAPC7, FOXO3, SLC30A7, MFN2, NPM1, RNF13, FLI1, ANXA2, MYBL2, WDR37
Column: 12943_2021_Article_1446.nxml--Host_gene
Caption: the role of circRNA in AML biology and pathogenesis has also been explored (Table **1**)  CircRNAs in acute myeloid leukemia. ↑ Indicate increased expression, ↓ Indicate decreased expression. BM (Bone marrow). Ref. (References)VimentinFOXO3WDR37MFN2ANAPC7PAN3ANXA2DLEU2FLI-1MYBL2NPM1RNF13GSK3betaSLC30A7ISPD

Paper: PMC8600814
